Gene lists read by software from the paper's tables and supplementary files (Rummagene). Names were converted to human gene symbols, whatever the organism studied; row order is not kept.

Genes (11): IL17A, IL15, IL11, IL4, IL6, IL33, IL2, IL1B, CXCL8, IL37, IL18
Column: VB-21-0010.nxml--Name
Caption: an autocrine, when secreted by senescent ECs themselves, or in a paracrine manner (12). **Table 1**  Interleukins known to target endothelial cellsIL1BIL18IL33IL-6IL37IL38IL2IL15IL4IL13IL6IL12IL11IL17IL8

Paper: PMC8630758
